Paper: PMC9478435
Source: Rummagene, which extracts columns of genes from supplementary tables. Genes are given as human symbols even where the study used another organism, and not in the table's order.

Column: Data_Sheet_1.docx-1-Locus
Caption: vessel stroke (SVS) with 5,386 cases, and large artery stroke (LAS) with 4,373 cases. **Supplementary Table 1**  Click here for additional data file
Genes (14): BANK1, BLK, IRF5, IRF8, ITGAM, PRDM1, SMG7, SPRED2, STAT4, TCF7, TNFAIP3, TNFSF4, TNIP1, UBE2L3
